Paper: PMC2946409
Gene lists read by software from the paper's tables and supplementary files (Rummagene). Names were converted to human gene symbols, whatever the organism studied; row order is not kept.

Column: pone.0013017.s009.xls-AM-iPSC_Specific_Aberrant_DMSs-Supplementary_dataset_S3_AM-iPS_specific_Aberrant_DMSs
Caption: sites overlapped between MRC- and AM-iPS cells (Fig. 1F and data set S1, S2, **S3**)  A list of AM-iPS specific aberrant DMSs.(0.25 MB XLS)  Click here for additional data file
Genes (221): ACSBG2, ACVRL1, ADSS1, ANGPTL2, ANK1, ANKRD33, ARF5, ARHGEF11, ASCL2, AUP1, BCAP31, BICDL1, C20orf141, C9orf78, CCDC125, CCDC185, CCHCR1, CCN4, CCNQ, CDCA5, CDH16, CDH8, CDX4, CEACAM6, CEP85L, CERS3, CFAP44, CFC1, CHFR, CLEC14A, CMTM1, CMTM4, COLEC11, COMP, CORO6, CORO7, CPQ, CREB3, CRELD1, CRISP2, CSMD1, CST6, CTSA, CXCL12, CYB5R3, CYP26C1, CYP4F12, CYTH4, DAW1, DDR2, DELE1, DKC1, ECRG4, ELK1, ELOB, ELP5, EMC4, EPHB1, FAM174C, FAM222A, FAM3A, FAM50A, FERMT1, FERRY3, FHIT, FN3K, FUNDC2, FUOM, GABRA1, GABRE, GABRQ, GBGT1, GNAS, GRB7, HAPLN1, HDAC6, HHIPL2, HLCS, HOXA9, HRAS, HS3ST1, HSPA2, HYPK, IDH3G, ILDR1, KATNBL1, KBTBD7, KCNE4, KCNQ1, KIF2C, KLHDC7B, KLK1, KLK11, KLK7, KLK8, KRT23, KRT72, L1CAM, LAG3, LAGE3, LAS1L, LPA, LRPAP1, LY75, MAN1C1, MARCHF10, MARK2, MATN2, MCEE, MECP2, MED22, MLH1, MPST, MSH5, MTCP1, MTF1, MXI1, NABP2, NDUFA3, NDUFS8, NME5, NTF3, NUCB1, NUP58, OGT, OSBPL7, OTUB1, OXT, P2RX6, PABPC3, PADI4, PBX2, PDE6B, PEX10, PEX6, PF4, PF4V1, PIGQ, PLTP, PODXL2, POLR2I, PPM1F, PPP1R9A, PPP4R4, PSEN2, PTPRT, RAB39B, RANBP3, RBM17, RBM5, RENBP, RER1, RHEB, RIPPLY3, RNF4, RNPEPL1, RPL36AL, RPLP2, RPS2, RPS3A, RPS6KC1, RPUSD1, RXRG, SAFB2, SCARA3, SEMA3B, SLC10A3, SLC12A5, SLC2A13, SLC35A2, SLC46A2, SLC75A1, SMG6, SMPD3, SOCS4, SOX1, SOX15, SOX2, SOX3, SPATA18, SPG11, SPTBN4, STAT3, SUMO3, SUV39H1, SYCE1, SYCP1, SYT3, SYT5, TAF10, TBC1D14, TBPL2, TBX22, TDRD5, TF, THAP11, THBS2, THBS4, TIGD5, TKFC, TLX1, TMEM187, TMEM44, TMEM79, TNFSF4, TPM3, TRIM38, TSPYL5, TXLNA, TXNRD2, UBE3B, UBE4A, UBTF, UCK1, VBP1, VHL, WWC3, ZDHHC11, ZMYND12, ZNF354C, ZNF7

Column: pone.0013017.s007.xls-Overlaped_Aberrant_DMSs-Supplementary_dataset_S1_Overlapped_Aberrant_DMSs
Caption: In aberrant DMSs, 155 sites overlapped between MRC- and AM-iPS cells (Fig. 1F and **data set S1**)  A list of overlapped aberrant DMSs.(0.16 MB XLS)  Click here for additional data file
Genes (130): ACTN2, ACTRT2, ACVR1, ADAMTS13, ADGRA1, ALOX12, ANKRD46, APLNR, BAD, BNC1, BOLA1, BTK, CAVIN2, CCDC57, CHRND, CHRNG, CIMIP1, CLEC1A, CLEC3A, CNOT12, COL22A1, CRX, CSNK1E, CXCL5, CYP27B1, DAND5, DAPK3, DDOST, DKK4, DMPK, DNASE1L2, ELF4, ELMO3, ENTPD1, ENTR1, F2RL2, FAM50B, FKBP2, FTH1, FZD10, GABRA1, GABRG2, GALNT17, GPER1, GPR78, GYS2, HPD, HSD11B1L, IFI16, IL21R, INPP5J, ITGAX, KATNB1, LCE1C, LGALS1, LRRC51, LY75, LYNX1, MAGEE2, MCF2L, MCHR1, MLLT11, MMP19, MMP9, MPG, MRPS34, MTERF2, MYF6, NCAPD3, NCR1, NLGN2, OLFML3, OR1E1, OSGEP, PAOX, PAPSS1, PDXK, PIERCE1, PKD2L1, PKP3, PLAT, POLD4, PPCDC, PRDM16, PRTN3, PSKH2, PSMA7, PTDSS1, RBFOX1, RNASE6, RTL9, SACK1F, SCNN1A, SDSL, SEPTIN10, SERPINA12, SERPINB1, SLC25A22, SLC39A2, SLC45A2, SLC5A6, SLC75A1, SLURP1, SPAG7, SRARP, SSTR5, STIM1, TBC1D10B, TCERG1L, TCL1A, TEKT4, TJP3, TLR10, TMEM171, TNFRSF19, TRAPPC1, TRPM1, TTLL11, TXNRD2, UNC13D, UPB1, UPK3B, VSTM4, WBP1L, WFDC10A, ZCRB1, ZGPAT, ZNF511, ZNF513, ZNF540

Column: pone.0013017.s010.xls-SS-hyper-DMRs-Unnamed_1
Caption: these sites as “stem cell specific hyper-differentially methylated regions (SS-hyper-DMRs) ” (Fig. 2B and **data set S4**)  A list of SS-hyper-DMRs.(0.61 MB XLS)  Click here for additional data file
Genes (607): ABCA6, ABCC1, ABHD14A, ABLIM1, ACAP2, ACKR1, ADAMTS14, ADCK1, ADGRE3, ADRA2C, AGT, AGXT, AK1, AKAP14, AKT3, ALDH3B2, ALPK2, ANGPTL2, ANGPTL5, ANK2, ANKRD40CL, AOC3, APOBEC3B, APOE, AQP8, ARAP1, ARPC2, ATG12, B3GALT2, B3GALT6, BAK1, BCHE, BCO1, BIRC3, BLOC1S2, BPIFB4, BRD4, BTG3, BTN3A3, BTNL9, BZW1, C12orf43, C1QC, C1QTNF2, C1QTNF3, C1R, C1S, C1orf52, C3orf18, C9orf78, CA9, CABP2, CACNG5, CALB2, CALCOCO2, CALM2, CALM3, CARD9, CASP1, CASP14, CAVIN2, CCDC80, CCDC9, CCL18, CCL2, CCL28, CCL3L3, CD19, CD1B, CD1E, CD302, CD33, CD3E, CD53, CD59, CDC42EP5, CDH5, CDK15, CDKN1A, CEACAM4, CELA3B, CEP63, CES1, CFHR1, CFHR2, CGB2, CGREF1, CHAMP1, CHEK1, CHRNA2, CIAO1, CIMAP1C, CLC, CLEC3A, CLEC3B, CLEC4C, CLIC3, CLPS, CMTM5, CNFN, CNGA2, CNNM4, CNOT12, COL3A1, COL6A3, COL8A2, COPRS, CORO2B, COX4I2, CPXCR1, CREB3L3, CRYBB2, CRYGD, CSF1R, CSF3, CSH2, CSNK1D, CST5, CST9L, CSTPP1, CTNNA3, CTSF, CTSK, CX3CL1, CYP2W1, CYP4B1, CYP4F12, CYP8B1, DAAM2, DAND5, DCT, DEFA5, DEFB1, DEFB126, DEPP1, DHX58, DMD, DNTTIP1, DOP1B, DPT, DTL, DYRK4, EDDM3B, EDN3, EIF4E, ELN, ELSPBP1, EMILIN1, EMP1, ENG, ENPEP, EPHA3, EPS8L1, ESM1, EXOC7, EXOSC10, F2RL3, FAIM2, FAM162A, FAM89A, FAP, FBN3, FBXL22, FBXW10, FCER2, FCGBP, FCRL3, FGF23, FHL2, FILIP1, FMOD, FOXK2, FOXP2, FPR3, FRG1, FRK, FSTL3, FTHL17, FUT1, FUT3, FYB1, GABARAP, GABRB3, GABRR1, GADD45GIP1, GALC, GALM, GALNTL5, GAPDHS, GAS2L2, GATAD2B, GBP3, GCFC2, GDF15, GDF2, GDF5, GGT5, GIMAP2, GIPC1, GJB1, GML, GNA11, GNG12, GNPDA1, GP2, GPR183, GPX5, GRB2, GSTM5, GTF2H3, GTF3C6, GUF1, GUSB, H2BC3, H3C3, HAS1, HCAR1, HEXIM1, HGF, HJV, HMGCS2, HNRNPUL1, HPR, HPS3, HROB, HSD17B13, HSPB2, HSPBP1, HTR2A, HTR3E, IDUA, IFFO1, IFIT2, IFNAR2, IFT22, IGF1, IKZF1, IL11RA, IL16, IL17RC, IL1B, IL21R, IL22RA1, IL25, IL27RA, IL32, IL7R, INHBC, INMT, INTS3, IQCF2, IRAG1, IRGC, ISG20, ITGB4, ITGBL1, IZUMO2, KANK2, KCNE4, KCNQ1, KCNQ2, KCTD18, KHDRBS2, KIF22, KLC1, KLHDC7A, KLK1, KLK10, KLK11, KLK12, KLRC1, KPNA1, KRT6A, KRT78, KRT9, KRTAP17-1, KTN1, L3MBTL2, LAIR2, LBP, LCN6, LDHD, LEMD3, LGALS1, LGALS12, LILRA3, LILRA4, LPIN1, LRIT1, LRRC17, LRRC51, LTBR, LY6K, LY86, LY9, LYST, LYZL6, MAB21L3, MAFK, MAG, MAGEB3, MANEAL, MAP2K1, MAP4K1, MARCO, MBD4, MBNL1, MC3R, MC4R, MC5R, MCEMP1, MED4, MEFV, MEPCE, METRN, METTL27, MFAP2, MGMT, MIEF2, MIEN1, MINDY1, MMD, MMP7, MOB4, MOSPD3, MPO, MPPED1, MPST, MRPL42, MRPS24, MS4A3, MS4A7, MSRB2, MT4, MTERF2, MTMR3, MUC5B, MYH6, MYL2, MYO16, MYO1B, MYO1F, MYOM2, NAT8, NCAPD3, NCOA6, NCOR2, NCR1, NDST4, NHERF2, NHLRC1, NINJ2, NLRP11, NLRP14, NNMT, NOD1, NRIP2, NRXN3, NSG2, NUDT3, NUP214, NUP58, NXF2, NXF3, OASL, OR10A4, OR10H2, OR10J1, OR12D2, OR1A2, OR2W1, OR7A17, OR7C1, OSBPL2, OSTM1, PA2G4, PADI4, PALM, PALMD, PANX3, PAQR4, PAQR6, PAX4, PCDHA13, PCDHB11, PCDHB16, PCDHB3, PCDHB6, PCDHB7, PDCD1, PDCD1LG2, PDCD6IP, PDE1A, PDE7B, PDLIM4, PDYN, PFKFB1, PGAM2, PGLYRP1, PGM3, PHF13, PHKG1, PHYH, PI3, PI4KB, PIDD1, PIGX, PIP, PITPNM2, PKD2L1, PKP4, PLA2G1B, PLA2G4C, PLEKHA4, PLXNB1, PMP22, PNOC, PNPLA2, PNPO, POF1B, POGLUT1, POLR2D, PPP1CB, PPP3CC, PRADC1, PRAP1, PRDM15, PRG2, PRODH, PRSS16, PSMA7, PSMD6, PSTPIP1, PTGDR2, PTPN22, PUM3, PVALB, PXK, PXN, PYCARD, QTRT1, RAB15, RAB17, RAMP3, RANBP2, RDH12, RDH5, RDH8, REEP5, RELN, RFLNA, RGR, RGS20, RHOD, RHOU, RNF103, RNF2, RPE65, RPRD1B, RTEL1, RUNX1, S100A2, S100A3, S100A7, SBF1, SCGB1D2, SCNN1D, SCP2, SEC14L1, SEC14L2, SEC14L3, SEMA6B, SERPINA1, SERPINA10, SERPINB6, SERPINF2, SGCD, SH2D4B, SH3BGRL3, SHISA4, SIGLEC9, SIRPB2, SIRT2, SIRT6, SKIC3, SLA2, SLAMF1, SLC17A8, SLC18A1, SLC22A6, SLC22A7, SLC23A1, SLC24A4, SLC26A7, SLC31A2, SLC39A5, SLC43A3, SLC45A2, SLC52A3, SLC67A1, SLC6A13, SLCO2B1, SLPI, SNAPC2, SNN, SNRPN, SNX15, SNX21, SNX33, SP100, SPACA3, SPAG11B, SPRR1A, SPRR1B, SPRR2D, SPTB, SPTLC3, SRPX2, SSRP1, SSTR5, STAMBPL1, STAT3, STIMATE, STMN4, STRN4, STX1B, SULT1A1, SURF4, SYNC, SYNPO, SYT11, TAB1, TAPBPL, TBC1D10A, TBX22, TERT, TESC, TEX101, TFF2, TFF3, TGFB3, THOC6, TIMD4, TIRAP, TJAP1, TLR3, TLR4, TMEM109, TMEM119, TMEM204, TMEM42, TMEM71, TMOD3, TMPRSS6, TNFRSF14, TNFRSF19, TNFRSF4, TNFSF13B, TPRKB, TPSG1, TREM1, TRIM38, TRIM48, TRIM51, TRIM63, TRIM74, TRPC4AP, TRPM2, TSPAN1, TTC22, TTPAL, TXNRD2, UBA2, UBA7, UBASH3A, UBD, UBE2D4, UBE2F, UCK1, UCN2, UCN3, UPK3B, USP6, USP7, UTP23, VASN, VPREB1, VPS18, WDR47, WFDC1, WFDC10B, YTHDF1, ZDHHC1, ZFHX3, ZFP3, ZFP37, ZGPAT, ZIM2, ZNF135, ZNF287, ZNF300, ZNF438, ZNF513, ZNF546, ZNF559, ZNF696, ZP3

Column: pone.0013017.s011.xls-SS-hypo-DMRs-Unnamed_1
Caption: and designated as “stem cell specific hypo-differentially methylated regions (SS-hypo-DMRs) ” (Fig. 2B and **data set S5**)  A list of SS-hypo-DMRs.(0.10 MB XLS)  Click here for additional data file
Genes (73): A4GALT, ALX4, ANXA9, APOLD1, ARX, BCOR, BTN1A1, C1QL1, CACHD1, CAMK4, CBX2, CD164L2, CDCP1, CDKN2B, CDX1, CHAC1, CRIPTO, DAB2IP, DAPK1, DDR1, DHX32, DNMT3A, ECEL1, FOXH1, GAL, GNAS, GP1BB, GPR160, HTRA4, KCNJ4, L1TD1, LARP1, LEFTY1, LRRC4, LRRFIP1, MEST, MGST1, MIXL1, MSX1, NUP50, PAX8, PCDHGC4, PIPOX, PITPNM3, POU5F1, PPP1R16B, PREX1, PTPN6, RAB25, RIPOR2, RRM2, SALL4, SHROOM1, SLC39A14, SLC7A5, SMAD2, SOX10, SOX15, STC2, SUSD1, TBX4, TGFBR3, THRB, TLE6, TM7SF2, TMEM88, TNFAIP8, TRH, UNKL, VAMP8, VANGL1, VRTN, ZFR

Column: pone.0013017.s008.xls-MRC-iPSC_Specific_Aberrant_DMSs-Supplementary_dataset_S2_MRC-iPS_specific_Aberrant_DMSs
Caption: 155 sites overlapped between MRC- and AM-iPS cells (Fig. 1F and data set S1, **S2**)  A list of MRC-iPS specific aberrant DMSs.(0.13 MB XLS)  Click here for additional data file
Genes (108): AANAT, ABI3, ACOT11, ACSM3, AIMP1, ALOX12, ARHGEF4, ATP1A2, AUTS2, BIRC3, C1QTNF6, C7, CACNA1S, CASP8, CAT, CBLN4, CCM2L, CD300LB, CDC42EP5, CDK14, CENPH, CFLAR, CHAF1B, CHRNA2, CKMT1B, CLEC11A, CMKLR1, CNFN, CNTN4, COL4A2, CRIP1, CRYAB, CSDC2, CSRP1, CTHRC1, EXOC3L2, F2RL2, FLG, GAS7, GIMAP5, GSC2, HLA-DQB2, IFIT2, IKBKE, IL11, IRGC, ITGAD, ITGAX, KCNAB2, KRT86, KRT9, LCE1A, LCE2C, LDB3, LILRA2, LILRB3, LRRC34, LRRN3, LTF, MAPK8IP2, MICALL2, MSN, MYL7, MYO1F, NLRP6, NMBR, NOTCH4, NPFFR2, OR1E2, OTOF, PAMR1, PCDHB12, PCDHB14, PCOLCE, PIDD1, PLAGL1, PLEK2, RAC2, RBBP8NL, RHOU, S100A16, SCGB1D2, SEC61G, SERPINB1, SERPINB5, SHROOM1, SIGLEC6, SLC15A4, SLC19A1, SLC22A8, SLC25A11, SLC6A12, SLC6A8, SLC9A2, SMPX, SULT1A1, THAP3, TLR3, TLR4, TMEM100, TNFRSF18, TRPV3, TTPAL, UBE2D4, UHRF1, VSIG2, WFDC1, ZNF696
